Paper: PMC6250703
Source: Rummagene, which extracts columns of genes from supplementary tables. Genes are given as human symbols even where the study used another organism, and not in the table's order.

Column: 41467_2018_Article_7119.nxml--Gene
Caption: different conditions: in vivo (VV), in vitro (VT), and on chip (CH) (n = **1**)  Upregulated and downregulated genes related to DNA (de)methylation and histone (de)acetylation processes between G2 and G1 zygotesTET1IDH1HDAC6TDGDNMT3bHDAC5HDAC8IDH2AMPD2HDAC7MBD4DNMT1HDAC9HDAC11TET3
Genes (14): AMPD2 DNMT1 HDAC11 HDAC5 HDAC6 HDAC7 HDAC8 HDAC9 IDH1 IDH2 MBD4 TDG TET1 TET3
